Source: Rummagene, which extracts columns of genes from supplementary tables. Genes are given as human symbols even where the study used another organism, and not in the table's order.

Genes (2251): STK32A, RUNX3, CYB561D1, SLC28A3, LMX1A, NRXN2, ABRAXAS2, LRRTM4, PSEN1, NXF1, RAB3B, TAOK2, NBN, PTGES2, ASCL5, PRUNE1, NRP2, BTG2, MDFIC, ARPP19, HHAT, SLAMF7, CETN1, BLNK, BTLA, FAM53C, NFIX, APOC2, ZNF648, ITGA5, PYCR1, ZKSCAN5, B4GALNT1, ATP5MC2, OR5AN1, KCNT2, POLR3H, SLC35A3, STRN, TNS4, ZNF175, POFUT2, CCL24, SH3GLB1, CNTFR, APH1B, AICDA, TP53, CLNS1A, VTA1, P2RX4, ITPRIP, RNF39, SKA3, RNF213, PTAFR, SLC7A6, CCDC40, TRPM3, NDUFAF6, SEC14L2, ZNF501, TNFAIP8, KLHL7, EPS15L1, HOXA1, VMAC, DOCK3, ZNF26, LIFR, NYX, DYDC1, PRAMEF15, SOWAHD, MIDEAS, IPO5, PPM1F, XXYLT1, CHST3, TENT4A, KDM2B, BAZ2A, RANBP17, ARHGAP27, HEPACAM, C1orf116, LYVE1, ADNP2, NIPSNAP2, MMD2, TMEM183A, RAB43, SNCA, CXorf38, ARL6IP6, PIGL, ZNF396, CD109, ZDHHC9, CTSO, CDH8, EIF3J, ALDH7A1, GPA33, ZBED11, ZNHIT3, MAPKAPK2, ADRB3, TRIM66, ANKRD27, OLFML2A, YIPF6, RRAS, MYORG, BTRC, SPATA31F3, MRPL43, MAN2A1, TMEM220, SPEG, CCDC120, RFT1, KCNMA1, SPMIP1, PABPN1, F13A1, TK2, DHRS12, UMAD1, ENDOV, LPP, DIS3L2, GDF5, PSMC1, SPDYE11, DDIT4, PLEKHG2, HOOK1, GOLGB1, LGSN, CAPN5, GUCD1, TBL1X, TPH1, KXD1, HIP1, PBOV1, CPM, OR51D1, BCL2L11, TINF2, CDIP1, NKX2-8, CSMD1, DERL2, RFX3, CALN1, IGSF9B, MBTD1, TMEM237, TNF, LHFPL3, NDP, FOXN3, CIB1, SMAGP, ITGA10, ACVRL1, POGZ, THUMPD2, E2F2, ARHGEF12, LUC7L2, TRIM72, NIPAL3, GJB3, KDM7A, RNF19B, ZDHHC8, GRIN3A, PARN, CSRP1, SLC5A10, HRK, WDR82, SPAG8, PNKD, NAP1L1, SMIM33, CHD2, PANK2, DMTN, DTX4, ING3, TMPRSS5, USP5, NSL1, BPNT2, ATG5, WNT7B, C3AR1, MTX3, ANO3, PDGFB, TMEM86A, RPAP2, PRKCE, PPP2R5C, RAB27A, PACSIN1, PSMD9, DIMT1, ZC4H2, ETV3, ZNF707, GPRIN3, TP63, CEP63, SPDYE15, ARC, GTF2A1, KCNK9, SMYD1, ABCC4, OPHN1, EFHD2, FCHSD1, FOXP2, RAB6D, NDRG4, AASS, LIF, CCR9, PRDM2, CIMIP2B, LAMP2, ZIC4, FURIN, CELSR3, TCAP, AMOT, CSNK1G1, TSPAN6, KHNYN, PLSCR5, EXOC6B, TUBB2B, NACC1, NKAPD1, NRBP1, APPBP2, CCDC102B, RGPD1, PHIP, FCAR, C1orf226, FAF1, TP53INP2, SPOCK2, CHST12, DERL1, IGFBP2, PRP4K, ARIH1, EFCAB11, EIF5AL1, TIMM13, SLC35H1, ELMOD3, NEMP1, UGT3A1, METTL21A, PCDHGA11, DYRK4, ZNF483, KCNN3, MRRF, CLDN16, AGO1, TPRA1, WIZ, SEMA4D, TMEM33, RPH3AL, GPR26, SMC1A, CCDC107, NMNAT2, AJUBA, KDSR, WIPI1, OXLD1, USP46, USP7, PGBD5, SUV39H1, SV2C, PRRG4, ASPRV1, DAZAP2, KRT78, ARHGEF10L, ADCK2, CYTH3, C3orf49, PCDHA4, CYB5R4, DCC, BCL6B, HAS3, PTPRN2, EHHADH, DDX52, NLN, CHST9, CACNA2D2, PRR29, ACAD10, LPAR2, MAGEA3, GNPNAT1, FOXL1, CCNJL, KCNA2, PIK3C3, ARHGEF9, MAP7, ELOVL1, LRIT1, SRL, FYCO1, DGAT2L6, RCVRN, SLC35E3, PROKR2, DNAJC19, LIMA1, BCAT1, SHTN1, YAP1, TRPS1, MGP, LNPK, ARCN1, DGKB, ABL2, DZIP1, MAP6D1, UST, PAX8, SLC7A14, CCDC90B, LCE1E, LRRC7, SLC48A1, TMEM269, PCDHGA12, ARNT2, CD99, IL7R, MIEF1, CARD6, ARHGAP28, IRAK1, HAGH, CUL4B, TTLL4, TOMM40, TIFAB, SIGLEC15, GPR62, POTEB3, MARK1, EMC3, POLD1, OR10A2, SEMA3F, LRRTM3, MANBA, TEAD2, SLC35G6, CCDC85C, EPN1, TTC13, XK, ZSCAN22, KIAA0408, STXBP4, MFGE8, ARHGEF17, KALRN, HYDIN, SELENOV, PPP2R5A, HNF4A, HAS1, KAT7, DPH2, GRIN2B, SCGB2B2, EPDR1, ZMAT3, FAM219B, ACTR2, CFAP298-TCP10L, RNASEH2C, SLC38A3, KMO, PPRC1, SDE2, ZNF570, CD28, APCDD1L, NSMCE3, SLC35B2, SYTL4, PRLR, BTN2A1, FARS2, MAP4K4, FRMD5, NR2E3, RPS6KC1, GLIPR2, P2RY8, GBF1, PDE7A, STIM2, CD84, PIWIL1, ZNF618, RNF223, PCNX1, PCDHGA10, HBEGF, DRC8, HEATR6, ZBTB9, GJA5, CACNG5, COX18, KIAA0040, MED31, ATP8A2, MOB3A, TRMT2A, CDC14B, NEGR1, DBN1, GK5, CHURC1, RECQL5, ABI3, RBFOX1, TIPE1, SLK, EIF4E3, TLR6, GALP, HYCC2, PRLHR, NKX3-1, ZER1, BCL11B, RARA, CRH, RFPL1, ELFN1, USP31, SERINC5, POU6F2, SNTB1, KANK3, RANGRF, RPS6KA5, ZBTB18, ARF6, ZNF445, KSR1, UBXN7, NPSR1, VAPB, BTC, COLEC12, EIF2B2, CD86, EIF4A1, EPHA10, ZNF780B, NUP93, DNAJB5, DGKI, C12orf56, DIDO1, KCNK6, ELAVL4, CCDC149, TMEM201, KIF1A, SYN2, CLDN10, ZNF488, RMP64, NRDE2, WDR41, CTDSPL2, MYO3A, VPS45, AZIN2, ZNF793, NAA30, FBXL4, ASH1L, STXBP6, SMC6, ATP2B2, MAP3K13, TFAP2B, NBEA, CD248, ABCG1, C19orf25, SLC12A4, AOC3, RNF130, FHIP1A, SERF2, SERINC4, SUCO, POLR2A, MOB1B, OAF, SYT9, RNF152, LYPD6, MPZ, MRPL38, POM121C, EARS2, PLD4, CLEC1B, EFNB2, SDC3, PAX5, HPCAL1, SYT5, ATP11B, ARFGAP2, ASAH2, LIPT2, OTX1, CFAP298, GABPB2, DHFR2, SLC7A6OS, PAFAH1B2, PRR23C, DUSP26, MFN1, TENT5C, TMEM120B, DYDC2, IFITM10, HDHD2, TIPARP, SKAP2, GDNF, USP40, PIK3R3, SLC22A11, LCP1, TMEM236, CAMK1, PLCD3, CLDN4, OTULIN, NOBOX, SLC28A1, KLHL6, ADCY3, SLC7A2, IP6K2, HDIP1, RASSF8, FAM20B, FSTL4, STING1, B4GAT1, LCOR, RANGAP1, GPRC5B, CTSC, SNAI3, PTPRB, RBM14-RBM4, PIK3R5, EIF4EBP2, SLC30A8, CCDC125, ANKRD13B, POLDIP3, PCNX4, DRP2, FTO, PIK3R1, MSX1, NEK6, ZNF808, SYNE3, UCP3, ATP1B4, CKAP2L, ATL2, RAB5A, CYREN, AIRIM, TTC23, SLC32A1, ITSN1, DNAJC21, RBM28, MME, MAP9, EDA, DNAJB7, RAB18, MTHFD1L, PCDHGB6, NIPAL1, PRPF40B, ATP1A1, CABLES2, KCTD20, HOMEZ, PITHD1, PXN, ARHGAP23, TRMT112, API5, ZBTB16, SEC22B, ZSCAN30, IFNAR2, SLC35G5, PLCB1, DDX54, SHB, SPECC1, MAP3K1, FGD4, PPP2R1B, MRTFA, SPDYE9, GRIA1, SLFN14, RPL10, MLF2, CCDC13, TSPAN31, EFNA4, ROBO4, MED28, DDIT3, IGFBP5, RFFL, ARFGEF3, CNKSR2, ERVV-2, RPS6KA3, NEXMIF, MYPN, PLCG1, CENPM, RPS6KA1, DSC2, TSR2, TMBIM4, C7, DLX1, PODXL, EPHA1, CEP57L1, MTHFD2L, ANXA8L1, PPP4R3B, MTCL2, PDP1, ZNF555, UBE2Z, OR4D9, LZTR1, CD8B2, CPNE5, RNF10, DNAJC5G, ARHGAP22, PLEKHS1, ODF2L, CCER1, SMOC1, VAMP1, MTREX, TSPAN18, GDF11, SRGAP3, HDX, DLGAP1, PGM3, SUPT4H1, DIP2A, BTBD18, SPDYE3, PTPRJ, POU2F2, CDRT15L2, SRGAP1, ICMT, MAPKAPK3, NCR3LG1, ZFP41, LRRC38, TEKT2, OST4, RNF4, NEK9, AREL1, PRIMA1, ACTRT3, GPR153, PI4KB, FCHSD2, PTCD2, MCTP2, THOC1, IKZF1, C22orf39, ELP2, NUAK1, ARID3A, GLUL, GSE1, RALGPS1, AKT2, AQP7, RPAIN, EBAG9, ANKH, CSTPP1, DPP10, ZNF287, LMNB1, PYROXD1, PDE11A, SMTNL2, CCDC172, FZD9, LNPEP, WRN, ALS2CL, BMP8B, SLC43A3, UBOX5, HSPB8, GAB2, GP1BA, RAP2B, NSG1, FGF14, RAPH1, RILP, OTUD7B, ZSWIM5, CYYR1, NCKAP1L, GLIPR1, STARD8, SIDT1, APOL6, NOL4L, IL17RE, YY2, KLF10, PRR27, WDR97, JCAD, TMEM35A, GSTO2, EPM2AIP1, MISP3, CNOT9, NEK5, B3GNT9, SLC35G1, NR3C1, GDAP1, TLCD3A, UBE2R2, TXNRD2, WBP1L, VPS13C, AKIRIN2, SMUG1, TM9SF4, NCDN, UBTD2, GNA13, RAB22A, RPH3A, KLK13, CCL28, SRRM5, SRC, XRCC3, CXXC5, RNF145, ARK2N, AS3MT, RIC1, C21orf91, RETN, KANSL1, ATRIP, PDE4A, SEC14L6, CELF1, PRELID3B, ATG4A, CCDC32, NIPAL4, WASL, CCNT1, TJAP1, ARFGAP3, STC2, LRRC4C, AGXT2, XKR4, DKK3, PCGF5, CFAP44, MBP, CFAP263, RHOBTB2, MAPT, SQSTM1, LSS, CPLX2, ITPRIPL2, FAM181B, TRAF1, TMCO4, KCTD12, RASL10B, TRIM39, ATXN1, MYDGF, TMED8, PHKA1, LRPAP1, DUSP4, NRG2, WNT5A, RFX4, LINGO4, GRAMD2B, CBX1, PCDHGA5, GALNT9, ZNF75A, ARPC1B, ICE2, PIP5K1A, GLRA2, AKAP11, FRMD3, ADCK1, RRM2, KCMF1, NUP107, SEMA3E, P3H4, LRRC20, NRF1, AQP3, PLB1, NDUFB5, CEP250, GIPC3, SDHC, SLC44A2, ATP5MG, CTSS, ARLN, AKTIP, ZNF160, ZBTB12, FKRP, ARVCF, SPTSSA, LAMP3, TMEM174, SFTPA1, ZNF620, SCAI, S1PR2, TLR10, PLEKHA8, NR2C2, PRMT9, SNX8, DDX25, FAM107A, GIMAP8, OR9A4, TOX, TRAF3IP2, BACE1, ALKBH8, PCDH9, MAP3K2, MPP2, RPS3, PTGR1, CEP97, TACR1, KCNK16, PTMS, TANC2, ZFYVE16, MIDN, NFATC4, OR2A5, MYRIP, EPHB1, AKAIN1, GRPEL1, NDST2, SLC15A5, ST3GAL3, CBX7, ST3GAL2, RAD54L2, LYRM2, ITPK1, CDK13, KIAA0319, TPST2, ZNF132, KCNJ3, SPDYE8, CNKSR3, NCAM2, BAG4, TSPAN2, CD300E, HOXC4, KCNK10, HAPLN4, DTWD1, MPHOSPH9, CD300LF, STC1, SPDYE17, EIF2A, TULP3, IL12RB2, RNF212, PCARE, VPS26A, HOXB13, LRFN3, SBK1, GPAT4, SRXN1, NTAN1, PHKG2, RASA4, ANXA8, RRM2B, IGSF3, ARID1B, IGF1R, TBL3, OGFOD1, TRABD2B, PMAIP1, PTPN1, PLAAT4, DNAAF9, CMTM3, BCORL1, PEX2, ERCC8, RCC1, ZNF423, TMEM231, UBE2E1, GADD45GIP1, ACRV1, ZC3H7A, DAAM1, RTP1, STEAP4, HR, GALNT10, MAPDA, ATP5MC3, MBOAT2, ZNF37A, PITPNM3, GRM4, CABYR, PSME3IP1, SMURF2, LRTOMT, CTNNA3, RMDN3, PLXNB1, MTA3, RNF125, ZSCAN18, ECHDC1, BCDIN3D, ZNF556, CAV2, PRKG1, NFKBIL1, DCLRE1B, ANO1, IKZF3, PDE4D, CLEC5A, CCNI2, SMIM38, SLC45A4, C9orf57, CHRNA10, MTERF4, TMEM215, ELK4, NKAP, SLC38A9, IGDCC3, SCARA5, YDJC, PEG10, NDRG2, RPRD1B, MICAL2, DPF1, ARL14EPL, BCKDK, RPP14, CDH13, OR7A17, FBXL12, KYAT1, ZBTB47, ENSA, ARFGEF2, MBNL3, RACGAP1, LBH, DDX18, ADAM12, ATP13A4, DUSP28, TPT1, RPL23A, ARPIN, PRORP, GSKIP, PLSCR3, ING1, TTPAL, NFASC, CRTAM, TRIM74, ACER2, TBX4, FSCN1, HCAR3, DGKH, SEC22A, SLC14A1, SHANK2, MAPRE3, MFAP3L, ATF6B, SNAP47, RND2, ZNF320, FAR2, CAND1, GATD1, HMGB3, ZNHIT6, FKTN, NCBP1, TNFSF4, CLCF1, STON1, SMAD2, S100A14, TAF1C, KLF9, SLURP1, MANBAL, SNIP1, KPNA4, LRRTM2, ZNF652, EGR2, POU4F1, PARP9, SLCO2A1, ATAT1, KBTBD13, ACAD8, EIPR1, ZNF512, SPTBN2, IGLL1, DNAL1, CRYAA, UNC80, BEAN1, ACTR3, KRT81, THAP6, CLEC20A, CD209, DACH1, PPP1R14C, GRIK3, USP3, ANO4, MAGI1, MATN1, TIMM8A, RARG, FUBP1, LRP1, SREK1, LLPH, SCAMP1, TTC38, PSKH1, CILP2, IGHMBP2, RPUSD4, NCF4, PCDH11X, SLC17A8, ITFG1, SOCS7, WIPF1, BLOC1S2, RET, NADK, MAP3K10, DPF3, ABTB1, UTRN, ZNF250, ALAD, KAZN, LAMP5, AKR1C1, TNFRSF1B, DAPK1, OR6A2, EML5, CLN6, CRBN, PCDHGA2, SMARCD2, UBE2D4, NUCKS1, RHOG, CEP70, TMEM120A, BEST1, HES6, RNF150, EBF1, MBD1, VSX1, FER, TNPO1, ACADSB, ZPR1, TTYH3, AP1S3, DNASE1L1, GRIN2D, ZNF276, CSF2RB, PDE1B, GPR75-ASB3, UROS, MAP2K6, PANK1, OR10Z1, ZNF219, SUCLG2, GFRA2, SP6, AKAP19, MAP3K11, NCBP2, GGCT, NSD2, RUBCN, SH2D1B, LRMDA, FMC1-LUC7L2, SELENOI, RAB5B, TIMM8B, BRWD1, ACHE, AMACR, ESR1, CSDE1, GAREM1, POGLUT1, CYB5R2, GAPT, CNGA2, PEX26, FZD5, CAMK2A, DDX20, ETS1, TMTC4, MTRF1L, DHX8, SEMA7A, CADM3, TP53TG3B, DAGLA, HSD3B7, ORMDL3, RAB40C, EYA3, HLCS, KLHL28, TRIM67, ACVR2B, TP53TG3, SBF1, RNF2, FAM110B, NADK2, ACE2, ZFHX2, IL2RB, ARHGAP1, RIMS4, CNOT8, PDK3, ASXL2, CTSK, SRRM3, SRGAP2, METTL8, SERP1, ZXDC, TRA2B, NTRK2, SPAG6, PARVB, AP3D1, ZNF324B, PRX, CXADR, ATM, NSG2, ETV5, HTR4, RASSF9, KCNK15, MALL, SRF, HCN4, CTC1, VSIR, CPHXL, PVR, GANAB, MAPRE1, CYP51A1, ST6GAL1, PCDH19, AFG2A, DDX42, KCNJ6, KCNC1, FCRLA, RASA4B, UBE2V2, MORC2, PGBD4, TMEM229B, C19orf38, NCAPG2, PRRT2, TMEM106A, PFN1, ZNF678, LENG8, HSPA4, CIITA, GRHL1, GFRA1, GRPEL2, RAB6C, ALG9, TRIOBP, E2F5, TRIM44, AARS2, FMN1, R3HDM4, PEDS1, FCF1, KIAA0513, SLC6A14, EFNA2, MXD1, HS3ST2, FNBP1L, GRIP2, CTNNB1, MRPL19, PSD3, EFCAB13, CCNH, ZNF502, PLA2R1, TRPM6, NYAP2, LYPD1, FRAT2, TAB3, CCN4, BTD, DFFA, OR51I2, SLCO3A1, METTL2B, CCDC62, CLCA2, RPS29, CAMK4, PCDHGB5, CTBS, TRAPPC6A, HSH2D, MAX, LRRC63, KLF13, ROR2, PACSIN2, ID4, ARMH4, KEAP1, CES1, HOXD12, PAQR6, PTPA, FIGN, RBM15B, CFAP107, GPM6B, KNOP1, POGK, PAPPA2, BAG2, DIO2, ANKFY1, SORBS1, SLC2A14, PREPL, PCDHGC3, CDKL2, OR8B8, KCNH5, GTF2H5, FAM167A, SYT14, COMMD7, USP15, DDI2, SYT16, ZBTB7C, USP2, MEF2D, CEP78, HNF1A, DIAPH2, PDS5A, FBXO30, FKBP10, ZNF703, CXCL5, PDZD11, SLC6A9, ZC3H11D, SYT2, GORASP1, DPPA4, PTPN7, REEP2, PPIE, NTM, MYD88, SZRD1, LRCH1, SPMIP8, GNAO1, SDC1, VMP1, UBE2D3, FKBP5, APBB2, ANKRD33B, FYTTD1, UNC5C, ARHGAP18, VGLL4, SORT1, GOLM2, ATF6, LAMC3, CD8B, KLF8, RPS6KA6, KIAA1958, ONECUT3, NLGN2, FGF1, NUDT4, SMIM34, RPUSD3, TOMM20, DSE, USB1, ZYG11B, TRAPPC1, CELF3, RPL14, OR2T10, SVIP, AK2, SIRPB2, MAP3K14, ZIC5, RBM27, SPARC, DENND11, SMIM10L1, ILDR2, ZNF687, SYPL2, SLC47A2, TBC1D30, GRAMD4, HDAC9, R3HDM2, ZCCHC24, PCBP3, PRUNE2, SH3GLB2, TTC34, EPHA6, NPRL3, TCF3, RAB11FIP3, NUMBL, FADS1, ACER3, SLC39A1, MXRA7, PFKM, TADA3, WIPF2, FBXW8, KCNK7, FUT9, TCF23, ZC3H7B, SYT12, RABL3, TRIM45, PROKR1, PMP22, CRY2, TWIST2, RASL11B, GLS2, SIRPB1, BBIP1, LCORL, AKR1C2, LRRC49, ADGRF1, TOX2, CREG2, CPLANE1, UBE2E3, NOVA2, NR5A2, IRAK1BP1, ATG4B, DPP8, HNRNPK, GEMIN6, CAMSAP1, TBCK, PRDM7, UCN2, WDR76, RBX1, ARMC6, DCAF4L2, NR1H4, SH2D4A, SLA, FABP2, RUNDC3B, SECISBP2, SPRYD4, WNT4, PRKAG1, PLEKHG3, SLC22A3, NRBF2, PTPRF, STOX2, ANKRD42, C2CD2, CDC37L1, MICAL3, ZDHHC18, PLEKHA3, PNPO, MACO1, SCIN, GRHL3, TNRC6B, GRAMD2A, NRG1, CCDC174, HS3ST1, GLCCI1, SLC6A17, ACSM2A, CSNK2A1, RASSF2, GNAT1, SHPK, TNFRSF10B, CTNND1, SPRY4, MTPN, SH3TC2, FGF13, KMT5C, UBE2N, PSMD13, GINS2, LOC102724652, BORCS5, BIN3, TSLIG1, UBE3A, PIAS1, MATCAP2, PCDHA10, KLHL9, ZNF460, OR56A3, WDR48, ZNF451, BNC1, CXCR5, PLPPR2, RPL13A, MACIR, CHAMP1, MGAT1, CLNK, TXLNB, SNU13, LAMTOR3, FRK, PLEKHG1, RBPMS, POLK, NUFIP2, OXNAD1, NUDT16, CYP2U1, SPDYE13, RPL32, USP47, CLIP3, RBMS1, TP53I11, THUMPD1, DIRAS2, RASSF6, RIC3, NKPD1, ZNF711, AMBN, SLC6A5, PBXIP1, FAM240A, INPP4A, DHRS2, ELK3, CNTD1, SORCS1, OR51M1, FOXD1, KCTD2, NUP210, NEK11, ADRA2C, LARP4, TMEM132B, PRCP, TFE3, SIRAL1, GALNT16, POMP, ZNF442, ZNF142, ARL4A, ZDHHC22, B4GALNT3, SCN4B, MED29, CLIC5, ITM2B, RPTOR, CACNA1E, DDX4, FRMPD4, FGFR1, ADAMTS4, GLP2R, SLC22A15, RBM48, MCFD2, SCYL3, FRAS1, TMEM9, CCDC93, DUSP16, PDE10A, MECP2, NUTM2A, STMN1, CXCL3, GGCX, LPCAT1, CSK, CMIP, DLEC1, ADGRG6, ADAMTS12, RPGRIP1L, SPATA19, ZNF619, TREM1, SPACA9, TTC39B, CEMIP, ZBED3, TRIM38, FAABTP, TMEM37, OR10H5, PRC1, SLC24A2, CCDC184, RFLNB, SCN5A, PANK3, FBXO25, PPP1R12B, OPRM1, ONECUT2, C12orf42, FAM13C, ALS2, BCAS1, GRTP1, DENND1A, RGS8, UGGT1, GRHL2, TSPYL1, TMEM9B, MED8, AP5S1, HSPB7, AK9, SOST, SLC38A1, CDC37, CD99L2, HPS4, TRAF6, SLC19A1, MRPL23, SGTB, CLDN7, NOLC1, PTGDR, APAF1, TMEM151A, SYT7, ABHD12, F11R, CBL, ASB3, MZT2B, ZBED1, ARNT, MB, FFAR2, ARHGAP40, MPHOSPH8, SRRD, MRPL42, AGGF1, GPC1, DCP1A, CHRM3, TJP2, NUP37, ZNF395, TMEM8B, TRIM5, EBF4, PHF21B, JUN, POPDC1, ADAT2, RDH11, SMIM41, POFUT1, GOSR1, MTTP, RBBP9, VPS37C, SPOCK3, DMP1, PADI2, CNR1, MARK4, AAK1, RAB26, NLGN3, PRDM15, CXCR1, CTCFL, NBPF4, RUFY1, TRIM2, DDT, FKBP1B, CCDC87, SYP, SH2D5, PTCHD1, AIF1L, SEC16B, FUT3, POU2F1, TIPRL, BTNL8, FSTL1, TSPAN17, PLEKHA2, B9D2, PSMB9, NPEPL1, PRKN, FOXR2, ZFP36L2, GPRIN1, ELOVL7, SV2B, SLC35G3, MRPS27, PTCRA, RAB13, ZFAND3, CCPG1, MILR1, FAM78B, ZNF516, ELN, DIAPH1, SHISA4, UQCC3, ZFP62, RRP1B, CDON, TLE4, HIF1AN, CERS3, ST8SIA5, TTBK1, ABCB9, SENP5, ETV1, SPAG7, FBXW2, RPS6KA2, PXK, ADD2, ZNF248, BAIAP2L1, CMBL, OR2T6, SYNGR1, NAT16, TPM1, FOXI3, TMEM150A, PATL1, IRF2BPL, RTN4RL1, RMDN1, USP36, DDX24, FOXP3, DEK, SRRM4, SLIT3, IGFBP3, ATXN7, RAVER1, SERF1B, C3orf22, BCO2, CEP104, C14orf93, SPIRE1, EDAR, FAM8A1, GPC4, SH3GL2, HCAR1, FERMT2, URB1, ING4, SGO1, ZNF576, CDV3, PSMB11, DGCR2, POU4F3, NOL3, UPRT, SLC8A1, DSC3, STK17B, C1QTNF1, TMEM50A, SH3BP1, SMPD4, GPR63, ABL1, CEP44, TMPRSS4, DDX6, N4BP3, ZFP14, MDGA2, ROR1, LRFN2, LSG1, VPS35, OR2C1, TSPAN14, RDX, BARHL2, SMARCD1, TCERG1, KCNJ10, ZFP36L1, RALY, RNF182, MYBPH, C5AR2, FAM241B, COA1, PUM3, IL31, MPRIP, FNIP2, LPAR1, SKP1, LURAP1L, NRL, SYNDIG1L, ZNF740, LMO7, TCIM, FOXP1, CARNS1, TRIM65, MC2R, USPL1, FPR3, LRRFIP2, BRF1, NDUFV3, CLPTM1L, RBSN, ZNF207, ZFP37, RPP40, FBXL16, TMEM178B, FAM111A, PDGFRA, BET1L, BNIP3L, CAPN14, TRIM3, HS3ST3B1, EPB41L5, SAMHD1, TMEM223, PGAP3, CTNNBIP1, POM121, DYNLL2, GATA2, PSMC2, JDP2, ITCH, CDC27, UTP15, FRAT1, PSMB2, IRAK3, LRRC8A, GATAD2B, NCAPD3, CHRM2, C5orf24, LTB4R, KRR1, VAV2, GAN, ASPG, ADH5, PNCK, NOTCH2NLB, GPR176, KRT77, TNFRSF21, MMS19, ZSCAN20, ABHD6, CCDC9B, ELAVL1, CHTF8, FOXS1, LHX6, SNX18, SYN3, LHFPL2, DZANK1, ARRDC3, CCL22, JADE2, ZNF891, CD244, CD81, NT5DC1, RSPRY1, PRXL2A, XYLB, ST13, IL13, NCAM1, PCDHGA7, TYW3, GOSR2, FERRY3, CEP85, STK38, ZBTB1, ZBTB24, SLC26A9, LOC728392, NFIB, ZMAT2, IL5RA, TNIP1, PALB2, AP4M1, TNKS2, GATB, KIF6, NT5C3A, SCRN1, NAPEPLD, HLF, VEGFA, THEM5, KPNB1, JUP, SH3RF3, PLD3, CDRT4, GRB2, RYBP, PLA2G4D, TNIP2, SLC10A7, ZFYVE26, PCDHGA9, WDR20, CDKL5, MAP3K3, MUC21, CCDC134, FBLN5, TCP10L, AP1S1, RNF115, XKR7, ZBTB25, VAMP2, RAB6A, STAT2, SREBF2, CAPN1, CDPF1, PLCD4, RAB15, GABRA4, BMP10, PEX3, SLC4A8, PCDHGB4, VANGL2, ATG16L1, ZCCHC17, SLC4A4, IFNGR2, ABCF3, CSF1R, SYAP1, OR1E1, GAB3, MARCHF6, PHC2, HTD2, MGAT4A, BMS1, SERTAD3, BAHD1, FCRL1, ABRACL, MIP, WNT2B, ISM1, USP44, PLCXD3, STAT3, KLF5, KCNH8, MYLK2, PRRX1, PLCB2, PLSCR4, TRPC4, TVP23A, MTDH, ACOT13, CEP85L, FHIP2A, SCN4A, TMEM39A, PIAS2, SH3BP5L, ANKS6, FBXO42, AGAP2, P3R3URF-PIK3R3, GDF15, PABIR1, DLG2, POP1, CD207, SYDE1, PPP1R13L, CHRDL1, FYB1, DUSP15, RPS27L, LDLRAD4, NPBWR2, BRINP1, DDN, RGS4, ZMYND11, FLRT2, FZD2, ZBTB34, SMIM43, CANT1, SLC26A2, GLIPR1L2, CLIP1, KITLG, TNS3, SLC30A6, SLC35F3, KTI12, ERG, FAM237B, PNMA5, TLNRD1, CSNK1D, TLR8, DNAJB12, LFNG, ZNF768, ZFYVE1, ARID4B, FGF12, ROCK1, C14orf119, LRRC4, SAP18, SCO1, DENND2B, STYXL2, MEGF8, MTHFSD, SLC9A7, DDR2, KLHL33, TTC7A, CAMKK2, COBLL1, DYRK1B, SIRT6, DPYSL3, ARAP3, LRCH4, ARHGAP36, TLR4, OR5H1, ATP2B4, PASK, HNRNPA0, DICER1, ASB6, GALNT6, MKS1, MAP4K1, EMP2, PSMF1, ITGA8, SCAMP2, SUMO2, CFLAR, LRRC55, ZNF384, HDGF, AGFG2, SLC36A1, OR2H2, SEPTIN6, CASQ2, SERPINB12, CD74, ERGIC1, RAN, CYBB, SSR3, MDFIC2, SPDYE14, RTN4, GPATCH2L, WSCD1, AUTS2, BSN, LASP1, MOBP, NME6, CRTC3, PPFIA2, IRS1, IQSEC1, PADI3, TGFBR3, SRGAP2B, OGG1, TMEM213, AGPS, UBE2G2, KCNJ12, ZNF362, RBM4, B3GALT5, SERF1A, ATOH8, OR56A1, RNASE10, SART3, UBALD2, SYT6, SFXN2, LRP8, LUZP1, STK24, SLC9B2, RNF157, IER3IP1, RAB33B, RIPPLY1, GGA2, TBCE, ROBO3, TIMP3, RBM41, DSTN, SOX6, SP4, ST18, CDKN2A, VPS33A, COX11, SLC22A23, PNPLA5
Column: mmc4.xlsx-Sheet1-Unnamed_6
Caption: Supplementary Table IV

Genes (1050): LRRTM4, LATS1, NR5A2, FAM199X, GABPB1, MAPK8, IRAK3, AMER1, GNAI1, BNC2, YWHAG, CPEB3, UGT1A6, MISO1, TRIM4, DTX4, DUSP28, NQO1, ZNF431, LARP4B, CAB39, DPH3, DOK6, DDX6, IMPG1, PHKA1, CRTC1, ACSBG1, LNPEP, ZXDA, NKX1-2, ZNF572, MKRN3, ARHGEF12, SUPT3H, ST13, PPM1H, PRKCZ, MTCL1, TSPAN2, CUL4B, PTGER3, OPRM1, HDAC9, ZNHIT6, LEF1, XXYLT1, AGPAT1, ATP1A2, HGF, PTCH1, SLC43A2, IL26, FYN, LRRN4CL, NUDT12, LHFPL2, COBL, MACIR, AK3, TMEM182, UGT2B7, MEGF10, SAMD13, PAPSS2, LZTS1, SLC1A6, UBE2L3, SRP72, AXL, AGBL2, STN1, JAG2, ENTREP3, SLAMF7, ICOSLG, ST18, HSPA4L, PIGA, ZNF587, G3BP2, MIA3, RAB39B, SREK1IP1, KCTD12, NALCN, CPM, ALG9, COL12A1, SCRN1, GLIPR2, MYT1L, CDH13, ZNF148, MARCHF3, NAV1, FKTN, CDKL5, CYP20A1, TAOK1, TARDBP, TTC28, RIMBP2, RASSF3, MLF2, TMEM40, NRG1, PPP1R3B, TPK1, RSL1D1, C1orf198, SYNPO, EDC3, ATG7, RAP1GAP2, SP100, PTGR3, AHI1, BCLAF3, SNRK, RCC2, MAP4K2, DEFB134, BCL2L13, SETD2, RAC1, BEAN1, ARHGEF17, NKAIN3, DRC11, RRM2B, CCDC77, RNF43, MYO5A, MOB1B, TNKS2, C9orf152, ZNF667, FKBP15, DCAF7, EIF2S3, SLC7A2, UGT1A9, PGM3, BRIP1, FMN1, MRPL23, KLHL28, RPL38, DDAH1, UGT1A4, PDE1A, WDR55, TOMM70, GSPT2, CKAP2, CA1, CD300LF, PCYT1B, OR1D2, SNCA, MFAP3, GALC, MR1, BUB3, CPEB2, PARP11, FNIP1, TST, MSR1, GRM4, MAGI1, UTP25, AK4, ZKSCAN1, CACNG5, UBTF, PPP2R2A, AJUBA, ZNF654, DIS3, CTDSPL, PIK3C3, RASGRF2, NAT14, VHL, SH3TC2, DDX43, SLC30A3, RSPH9, CHD7, SYT9, VTCN1, GREM2, C8orf34, HNRNPM, PARVA, DALRD3, RUNDC1, NOL4, PHLDB2, BMP5, NHS, UBP1, DCPH1, PTP4A1, FOXO1, VAMP5, BBC3, UBA52, ERO1B, LRAT, EEF2K, CARF, CABP4, ITPK1, MCPH1, SESTD1, MAML2, OSGIN2, SGIP1, MTA1, KCNJ12, FBXO25, TLR3, OR4K17, RSPO4, MAP3K1, MCMDC2, ZFYVE1, B3GAT3, ZNF540, SETD7, ZNF532, GFOD2, ZBTB37, FOXJ2, LHX9, NFIB, DCAF12L2, ZBTB44, DSC1, ADCY2, DNAJB12, GRK3, UBXN7, UGT1A7, KCNQ5, RCL1, SMC2, TET2, MTHFD1L, GNG12, UGT1A10, MRPL57, POU6F1, ATP6V1G1, CFDP1, XPA, KAT7, SLC35F5, ZFX, ITGA11, PGAP4, PHF20, IRF6, ACVR1C, GPBP1, AHCYL2, DENND10, MFF, BZW1, DYNLL2, SEPTIN11, RMND5A, ELOVL2, FASTKD2, RUNX1T1, ABI3, TSN, TBL1XR1, CNTNAP2, PIK3C2A, ZNF562, ZNF326, HSPA9, OVCH1, TIGD2, TMED2, SNED1, ARHGEF16, TGFB1, CCNK, RPL15, KLHDC2, NDUFS2, ATP7A, TMEM53, FPGT, RBM27, SLC10A3, MPI, SLC15A2, FPGS, MAPK14, CAST, STT3A, GLIPR1, GJA3, ETS1, SCAMP1, PHACTR1, ARF6, ZNF705A, TUB, PSMC3IP, BNC1, NNMT, PPP2R5C, MAFG, SMARCA5, CD40LG, ZIC4, HACD2, HECW1, WDR47, RBFOX2, TMED7, ZDHHC3, ARHGAP21, VEGFD, TICAM2, KLF7, NAB1, TPPP2, KITLG, SPRED3, CPD, RIC3, PRUNE2, FMR1, BICD1, ENTPD4, PRKAA2, COX19, VGLL3, ATXN1L, TIMM50, GMEB1, DCTN4, CLVS2, CADM1, DCAF8L2, MIB1, PAX5, TAF11, YIPF1, SMG9, HNRNPA1, S100A2, SAYSD1, PECAM1, GPLD1, CYP4V2, MPPED2, PGM2L1, FAM204A, GPR158, DNAL1, MBNL3, NEXMIF, FAF1, FAF2, FRS2, PBX1, FAM117B, PAX8, MRPS10, ATP10B, PSMD11, RCAN1, AGPS, CEP57L1, RNF138, CLNS1A, AASS, LAMA4, FAM81A, OR5H14, ABCB8, MRPS25, KCNJ6, ITIH5, WDR33, HYCC1, HIPK2, ARL5A, PRPF19, CAMKK1, CDH4, PTPRJ, SUPT7L, KCNA2, CDH8, CCDC127, CCDC141, MMP16, DOLPP1, CHIC2, CDKL2, ITSN1, GRM7, RUFY3, C11orf58, SIDT2, CGGBP1, CAMK2A, ARRDC3, GNA13, ZNF397, CMPK2, TUBGCP3, CEP15, NTN1, CRTAP, CSH2, TGIF2, HSD11B1, TIMM9, MYLK3, CST5, DDHD2, LARP1B, CSMD1, PEA15, C1orf116, STXBP5, UBE2H, SFMBT1, CCNC, FGF13, PRKAA1, TPRA1, TADA2B, OLA1, ITM2B, EMSY, THRB, FRRS1, NTRK3, DTNA, ABI1, PIAS1, DPP8, ZBTB20, TTYH3, MTMR1, MAGIX, PYROXD1, CSGALNACT1, SMIM18, FAXC, ATF3, PPM1A, TNIP2, ITPR2, CNTN4, PTCD3, RGS17, A4GNT, TGFA, TUSC3, SLC4A10, HEBP2, ADIPOR2, PRMT2, BLZF1, TRAM2, PRCP, PKP2, OTP, FAM135A, PHKG2, EFHC2, STAP1, ADNP2, BMPR1B, ZNF281, LDLR, LCOR, DGKK, DDR2, ZFP90, PHF21B, SYNE1, TRIM33, ACSS3, SLC9A8, SPOCK2, AK1, SMAD2, SEC24C, ENTPD1, GFM1, KDM4C, OGG1, VGLL4, ZBTB1, SCAND3, SMAD3, HNRNPD, SHTN1, FARP2, STXBP4, ARHGEF9, DMRTA2, EIF5A2, SLC1A4, TP53BP1, GATA3, CNIH4, FAM216B, RIC8B, NXPH1, TSC1, AHCYL1, HPGDS, ABHD14B, WNK3, DGCR2, SLFN11, CNOT2, FNBP1L, VAV3, KRAS, NAPB, C11orf65, GPATCH2L, ARL2BP, KPNA6, RABL2B, TNRC6B, SCML4, ZBTB26, STXBP3, ZHX3, SLC6A17, DCLK1, ATXN10, NOX5, DLX1, PRKD1, ENOX2, SLFN13, TRMT9B, SYTL5, BCAT1, MEGF8, GRAMD2B, GCNT2, BTBD7, TNFRSF11A, SSBP2, PMS1, TMED10, ARB2A, LRRC58, USF3, ZDHHC22, PITHD1, KIAA1210, UBAP1L, SINHCAF, ZRANB2, EPHB1, STXBP5L, STC2, RNF44, LPIN2, HEY1, PAQR9, SMIM43, SENP6, POGLUT3, CCNT2, PLEKHA8, FAM120AOS, LAMP1, FBXO41, GIMAP2, ZNF483, ZNF292, ABCG1, ADO, KIF26B, CEP44, KIAA1549, ADAMTS9, RAD9B, HNRNPDL, E2F3, LPIN1, LMBRD1, TAF10, INO80, FITM2, CYP3A7, TLR5, ERC2, HMCES, SMAD5, CLIC5, EMP1, M6PR, MYOT, KALRN, ADIPOQ, SERPINE2, FGF14, MICAL2, ADAM22, UBFD1, PNPLA2, ULBP3, SRSF11, MDGA1, IKBIP, TAF1L, GHR, RPS24, OSBPL10, ARL17B, APCDD1L, PSMD5, CANX, RET, ABHD17C, UGT8, TMEM59, ZNF260, KCNJ15, GRIK3, DOCK6, WDR43, RAD18, HLA-B, MESD, TEX22, ARHGAP10, MBOAT4, DKK2, LEPROTL1, VCF1, KLF6, PTPRR, SLC44A5, ERCC6L2, OR14A2, FRK, CSPP1, ASB6, RNASE1, SERINC5, HOMER1, MTMR4, DENND1A, CCND1, CYREN, FOXR2, IL12RB2, TMEM50B, TFCP2L1, RMND5B, ARMS2, UNC79, KCNK12, PCSK9, CNTNAP3, CACNB2, C3orf38, ATP8A1, ABHD13, CNNM2, NCR3LG1, SMYD1, ASB7, LNX2, CSNK2A1, TM9SF4, OXNAD1, TP53, MOXD1, LRPPRC, GPX5, USP45, WDR20, HIPK1, NRF1, BCL2L11, TMEM132B, TAF1C, TACC2, RASSF6, PHAF1, PPP6C, USP7, VWCE, NFIX, CSNK1D, CNOT6, NIT1, UGT2B4, CUL5, CCDC50, NEURL4, HOXB8, C1GALT1, GNAL, GPR31, ELAPOR2, PIK3CA, MME, RGS8, DHX33, SEMA3A, NFATC4, PAWR, TLNRD1, VCF2, CRACD, KTI12, NSD1, CDC42BPA, ELMOD1, ASB4, EDEM3, CRBN, STAG2, YRDC, CTDSPL2, FOXN3, SLC2A5, SOCS6, SV2C, SFT2D2, MCC, FZD4, ABCC5, ZNF317, PTEN, NOTCH2NLC, TMED5, ZFAND2A, ZNF280B, ALG14, WDR70, EMILIN3, GPM6A, CAMK2G, NOVA2, CACUL1, CFAP44, PLEKHH1, KCNN3, FHIT, CDHR1, FAM241A, EVL, LRP11, PCDH10, GCSAML, CPPED1, MEX3C, UGT1A8, HPS1, ETFBKMT, IL1B, ZMAT3, KANSL1L, CNKSR3, RAB3C, TMOD1, CBFA2T2, TNFSF15, ZBTB8B, PLEKHG7, DAPK1, ZBTB18, OR51D1, NEMP1, ATF7, FAM13A, KIRREL3, GALNT5, ACSM2B, FBRSL1, UGT1A5, MYLK4, RNF11, DDHD1, STAU2, SYCE3, GABRA1, CYP3A4, PAQR8, PPP1R12B, USP13, RPP25L, RSKR, CADPS, TRIM9, SLC8B1, FAM20A, RNASEH2C, SCARB1, CHP2, SPTLC3, ELF3, DEDD2, SLC25A27, TLK1, CLIC2, RTRAF, NRBF2, IFFO1, JHY, ABHD2, PRRG1, NEDD4L, SOCS7, MAPK9, SYS1, GPR137C, NACC2, TMEM64, TIAL1, LALBA, APBB1, ZBTB25, AGO1, ARMC8, GATA2, SLC24A2, RAB9B, HMG20A, KPNB1, NCBP2, SRGAP3, IL1A, RBMS3, NASP, KRT3, SHF, SLC6A2, RCAN3, NEO1, EYA4, SLC23A2, CRIPT, RIT1, NPFFR1, FNBP1, LYPD1, NOVA1, NAP1L5, SYN2, TMED8, SLC35E3, CHMP3, POU2F1, SRP9, NRG3, HIF1AN, SLC30A10, ZNF181, CDC42EP3, MRPL9, HSP90AA1, PTPN18, DERL1, MAP2K6, TAF5L, FGF19, NUDT4, DHODH, RBMS2, SH3RF2, BAZ2A, TMEM25, GPR107, C22orf39, DNAJC5, L3MBTL1, RB1, MRRF, KPNA4, C3orf62, KBTBD2, TIMM17A, CDH11, ADORA3, DDX60, TMEM123, HINFP, ESR1, DLG2, MGAT4C, UNC5C, IL17RD, KNOP1, KDM7A, EDC4, SLC15A4, ID4, TPCN2, IDH3G, MAP9, NCOA5, BEND4, SIRPA, MTMR3, HEPH, SPIB, MRPL50, BDNF, AKT2, ENTREP2, NECTIN3, CREB3L4, STK39, ARPP21, ONECUT2, DNASE2, SH3PXD2A, VPS13A, NSD2, SHOC2, EGFR, DEDD, NEU1, ABO, ANKRD33B, MBD4, EPAS1, INTS6, PTPRO, ITPRIPL1, CBL, MDM4, PRKAR2B, AK9, ABL1, KLF3, TRAF3IP2, BPNT1, HOXD1, SH2B3, TPGS2, HTT, LRRC55, APBB2, CNR1, ZC3H14, CYP46A1, SYNPR, BLOC1S5, MBD5, SGO1, HSPBAP1, ENTPD7, SESN3, ZNF445, MRPL42, MINDY4B, RNMT, HES1, NCOA2, PNMA8A, FGB, PANK3, GRTP1, ANTXR1, MYNN, ZNF37A, AMER2, SERPINB12, ZNF780B, MRPL11, ZDHHC17, UQCRB, MYO10, KLHL42, TP53TG5, OR2T6, MRPL19, B9D1, SP1, DYRK1A, FMR1NB, FKBP5, NFX1, SPTBN2, NPRL3, TMPRSS2, ATP6V1C1, GLG1, B3GALNT2, PAG1, CLCN6, RAB21, RPGRIP1L, KLF5, COL19A1, MAPK10, ASPH, DMPK, TANC1, LRRC8B, GCLC, PRDM11, EPHA10, SLC30A9, AAK1, DIDO1, DRC8, WNT2B, RCHY1, CHIC1, MKLN1, ARK2C, ZNF33B, WSCD1, TERF2, STRA6, SOD2, ACER2, GJA1, USF1, MLXIP, BLTP2, FNDC3A, RXFP1, SEPTIN10, OPHN1, PABIR2, LRP10, SLC25A17, TMEM121B, EID1, CFAP298
Column: mmc4.xlsx-Sheet1-Unnamed_8
Caption: Supplementary Table IV

Paper: PMC8489194 (part 2 of 3)
